Gene lists read by software from the paper's tables and supplementary files (Rummagene). Names were converted to human gene symbols, whatever the organism studied; row order is not kept.

Genes (5): EGF, HBEGF, MMP13, MMP2, MMP9
Column: v1.xml-Table_2a-Unnamed_0

Paper: PMC4183133
